Paper: PMC6626542
Gene lists read by software from the paper's tables and supplementary files (Rummagene). Names were converted to human gene symbols, whatever the organism studied; row order is not kept.

Column: NIHMS1529144-supplement-6.xlsx-ILC3-Upstream_Regulator
Caption: sort purity shown in Extended Data Fig. 6. Differential expression (DE) analysis of ILC2s (**4**)
Genes (271): A2M, ABCB6, ACKR2, ACOX1, ACVRL1, ADRA2B, AMFR, ANXA1, APH1A, APP, AQP5, ARHGDIG, ATF3, ATF4, ATF6, ATF6B, ATG5, ATP2A1, ATP2B2, AZGP1, BCAR3, BDNF, BECN1, BGN, BIRC2, BIRC3, BIRC6, BLOC1S6, BPIFA1, BRCA1, BRD2, BRD7, BTC, BTG2, CAMP, CASP3, CCL11, CCL3, CCN5, CCND1, CCNK, CD24, CD40LG, CDC25B, CDH1, CDK5, CDKN1A, CEBPA, CEBPD, CEL, CELA2A, CERS5, CLEC7A, CLOCK, CREB1, CSF1, CSF2, CST5, CTSG, CUX2, CXCR1, CXCR4, CYLD, DCAF1, DDX17, DDX5, DICER1, EDEM1, EFNA3, EFNA4, EFNA5, EGFR, EHHADH, EIF2AK4, EIF3E, EPAS1, EPHX2, ERBB2, ERN1, ERN2, ESR1, ETHE1, ETV5, F2, F2RL1, F3, FAM3B, FANCC, FAS, FGF8, FHIT, FLT1, FN1, FOS, FOXA2, FOXC2, FOXO1, GATA6, GNL3L, GPER1, GPS2, GSK3B, HGF, HIC1, HNF4A, HOXA10, HOXA3, HOXC8, HPGDS, HSD17B4, HTT, IFI16, IFNA2, IFNAR2, IFNG, IGF2, IKBKB, IKBKG, IL10, IL13, IL15, IL17RA, IL1B, IL1RN, IL2, IL21, IL22, IL24, IL2RG, IL3, IL32, IL36A, IL36B, IL4, IL5, IL7, INSR, IRF1, IRF5, ITGB1, JAK1, JMJD6, KIT, KITLG, KLF3, KLF6, LEPR, LGALS3, LMNA, LRP1, MAP2K3, MAP2K7, MAP3K14, MAP3K7, MAP3K8, MAPK1, MAPK9, MAT1A, MCF2, MCL1, MEOX2, MFN2, MITF, MKNK1, MMP3, MTM1, MUC1, MYC, NCKAP1L, NDP, NFASC, NFE2L2, NFKBIA, NFKBIB, NFKBIE, NKX2-3, NOC2L, NOS2, NPLOC4, NQO1, NR1I2, NR3C1, NRIP1, NSD3, NUPR1, OGA, ORMDL3, OSM, OSMR, P2RX7, PGF, PML, PPARA, PPARG, PPP1R13B, PRKCD, PRKDC, PRL, PRNP, PSAP, PTEN, PTGER4, PTGIS, PTGS2, PTPN11, RBBP8, RGS6, RHOJ, RUNX3, S100A8, S100P, SDF4, SELENOS, SELPLG, SETD2, SFTPC, SMAD4, SNAI1, SNRK, SNRPE, SP3, SPDEF, SSRP1, STAT1, STAT3, STK3, SUB1, SYK, SYVN1, TAB1, TCF7L2, TEAD2, TEX11, TFAM, TFAP2A, TFAP2C, TFAP4, TGFA, TGFB1, TGM2, TICAM1, TLR3, TLR4, TMBIM6, TNF, TNFRSF1A, TNFSF11, TNFSF12, TP53, TP63, TP73, TRAF2, TRAF3, TYROBP, UBA7, UCP1, UFD1, USE1, USF1, USF2, VCP, VEGFA, VEGFB, WFS1, WT1, ZBTB16, ZEB1, ZIC1, ZIC2, ZNF382, ZXDC

Column: NIHMS1529144-supplement-5.xlsx-ILC2-Upstream_Regulator
Caption: Next, we identified potential upstream regulators of these responses by pathway analysis (Fig. 3c; **Supplementary Tables 3**)
Genes (341): ADAM12, ADCY7, ADCYAP1, ADORA1, AGR2, AKR1B1, AMER1, AQP5, ARHGDIG, ARNT, ATF2, ATF4, ATP7A, ATXN3, AVPR1B, BAMBI, BCL2, BECN1, BICC1, BMP15, BMP4, BMP7, BPIFA1, BRCA1, BSCL2, C5, C5AR1, CABIN1, CAMK2D, CARTPT, CAT, CBX7, CCDC134, CCL19, CCL2, CCL21, CD274, CD28, CD48, CDC37, CDX2, CELA2A, CHD4, CLCA1, CLCF1, CLEC4G, CLEC7A, CNOT3, CNR1, CRLF2, CRTAM, CSF1, CSF2, CTCF, CTNNB1, CXCL12, CYBB, CYP11A1, CYP11B2, CYSLTR2, DAZAP2, DCN, DNMT1, DRD5, DUOX1, EDA, EGFR, EGR1, EHF, ELAVL3, ELAVL4, ELF4, ERBB2, EREG, ETV1, F2RL1, F3, FCER1A, FGF2, FNIP1, FOS, FOXO1, FPR1, FPR2, GABBR1, GALNS, GALP, GAST, GATA1, GATA3, GGT1, GLI1, GLI2, GNAZ, GPNMB, HAVCR2, HDAC8, HLA-E, HNRNPA2B1, HOXB9, HPX, HRAS, HRH1, HRH2, HSD17B14, HSPD1, HSPE1, HSPG2, HTR7, IAPP, IFNG, IFNL3, IGF2, IKZF1, IKZF4, IL10, IL11, IL11RA, IL12A, IL12RB2, IL13, IL13RA2, IL15, IL17A, IL17RB, IL18, IL18BP, IL19, IL1A, IL1B, IL1RAP, IL2, IL20, IL21, IL22, IL22RA2, IL25, IL2RA, IL3, IL31, IL33, IL33R, IL36A, IL36B, IL36G, IL4, IL5, IL6, IL9R, INHA, INPPL1, INSR, IRAK1, ITGAL, ITGB4, ITK, JUN, JUNB, KCNMA1, KITLG, KLF10, KLF13, KLK5, LAMP1, LAT, LCP2, LDB1, LEP, LEPR, LGALS3, LGALS9, LHX3, LMO2, LOX, LRP5, LTB4R, LTB4R2, LTC4S, LY9, MAP2K1, MAP3K8, MAPKAPK2, MBD1, MC2R, MC4R, MGAT5, MIF, MMP9, MOG, MTA2, MTM1, MYB, MYD88, MYDGF, NCR3LG1, NEUROD2, NFAM1, NFATC3, NFIL3, NHLH2, NMU, NOD2, NPBWR1, NPY1R, NPY2R, NPY5R, NR4A1, NR4A2, NR4A3, NR5A1, NRTN, NT5E, NTF4, NTN1, NUDT2, OGA, OPRD1, OPRM1, OSM, OSMR, OTX1, P2RX7, P2RY2, PAEP, PBX3, PCSK1, PCSK2, PDCD1LG2, PDE4B, PDGFRA, PHB2, PHF19, PITX1, PITX3, PLCB3, PLD1, PMCH, POMC, POSTN, PSEN2, PTEN, PTGDR2, PTGER1, PTGER2, PTGS2, PTP4A3, PTPA, PTPN22, PTPRG, RAB27B, RAC1, RAF1, RANBP9, RAPGEF3, RARA, RARB, RARG, RB1, RBBP7, RC3H1, RELA, RGS1, RGS16, RIOX1, RNF31, S100A8, S100A9, SCG5, SCGB1A1, SENP1, SERPINA6, SERPINB5, SF3B2, SFTPC, SH3BP2, SIRPA, SIRT6, SLC6A4, SMAD3, SNCG, SOCS3, SOCS6, SOX3, SPIC, SPRED1, SRC, SSTR2, STAR, STARD7, STAT1, STAT3, STAT5A, STAT6, STIM1, TACR1, TBX19, TBX21, TET2, TFAP2B, TFEC, TGFA, TGFB1, TIGIT, TIMD4, TIMP3, TLR2, TLR4, TLR6, TLR7, TNF, TNFRSF11B, TNFRSF21, TNFRSF25, TNFRSF4, TNFRSF8, TNFRSF9, TNFSF10, TNFSF4, TPP2, TPSG1, TPT1, TRAF4, TRAIP, TREM1, TRG, TWIST1, TXK, UCN2, VAV2, VAV3, VIP, WNT1, WNT3A, WNT5A, WTAP, WTIP, YAP1, ZBTB32, ZBTB7B, ZMPSTE24, ZNF521
